Paper: PMC9815805
Source: Rummagene, which extracts columns of genes from supplementary tables. Genes are given as human symbols even where the study used another organism, and not in the table's order.

Column: elife-73288-supp5.xlsx-Sheet1-Target
Caption: the validation cohort (full list of both antibody panels in Supplementary file 4 and **Supplementary file 5**)  List of antibodies used in T cell panel and B cell-monocyte panel for analyses of immune cell populations by flow cytometry in the validation cohort.Antibodies were purchased from BD Biosciences and BioLegend as indicated
Genes (17): CCR7, CD14, CD19, CD24, CD27, CD33, CD34, CD38, CD4, CD8A, CEACAM8, FUT4, IL7R, KIR3DL1, LAMP1, NCAM1, PDCD1LG2

Column: elife-73288-supp4.xlsx-Sheet1-B_cell-Monocyte_Panel
Caption: more thorough panel for the validation cohort (full list of both antibody panels in **Supplementary file 4**)  List of antibodies used in T cell panel and B cell-monocyte panel for analyses of immune cell populations by flow cytometry in the discovery cohort.Antibodies were purchased from BD Biosciences and BioLegend as indicated
Genes (6): CD14, CD19, CD24, CD27, CD33, CD38
